Paper: PMC3630369
Source: Rummagene, which extracts columns of genes from supplementary tables. Genes are given as human symbols even where the study used another organism, and not in the table's order.

Column: fncel-07-00049.nxml--Receptor_type
Caption: functions, including the motility of their fine processes, migration, cytokine release, and phagocytosis (Figure **1**)  Expression and function of purinergic receptors on microgliaP1A1A2AA2BA3P2IonotropicP2X1P2X2P2X3P2X4P2X5P2X6P2X7MetabotropicP2Y1P2Y2P2Y4P2Y6P2Y11P2Y12P2Y13P2Y14
Genes (14): P2RX1, P2RX2, P2RX3, P2RX4, P2RX5, P2RX6, P2RX7, P2RY1, P2RY12, P2RY13, P2RY14, P2RY2, P2RY4, P2RY6
